Source: Rummagene, which extracts columns of genes from supplementary tables. Genes are given as human symbols even where the study used another organism, and not in the table's order.

Genes (43): COL6A6, COL7A1, COL22A1, COL4A4, COL4A1, COL3A1, COL13A1, COL6A1, COL19A1, COL25A1, COL5A3, COL23A1, COL1A2, COL5A1, COL4A6, COL27A1, COL24A1, COL9A2, COL28A1, COL16A1, COL8A2, COL9A3, COL4A5, COL12A1, COL9A1, COL5A2, COL18A1, COL17A1, COL6A2, COL26A1, COL10A1, COL20A1, COL4A3, COL1A1, COL14A1, COL15A1, COL8A1, COL11A2, COL11A1, COL21A1, COL2A1, COL6A3, COL6A5
Column: se4c00585.nxml-Table_1-Gene_name

Paper: PMC11443534
